Paper: PMC4160888
Gene lists read by software from the paper's tables and supplementary files (Rummagene). Names were converted to human gene symbols, whatever the organism studied; row order is not kept.

Column: nihms610869.nxml--Gene_abbreviation
Caption: review if they analyzed genes involved in the pharmacokinetics of statins (Figure 1 [17]; **Table 1**)  Candidate genes involved in statin pharmacokinetics considered for this reviewABCB1ABCB11ABCC2ABCG2CYP2C8CYP2C9CYP2C19CYP2D6CYP3A4CYP3A5SLC15A1SLC22A6SLC22A8SLCO1A2SLCO1B1SLCO1B3SLCO2B1UGT1A1UGT1A3UGT2B7
Genes (20): SLC22A8, CYP2C19, CYP2C9, SLC15A1, UGT2B7, UGT1A1, SLCO1B3, ABCG2, CYP2D6, SLC22A6, ABCB1, ABCC2, SLCO2B1, SLCO1A2, CYP3A4, UGT1A3, SLCO1B1, CYP2C8, CYP3A5, ABCB11
